Gene lists read by software from the paper's tables and supplementary files (Rummagene). Names were converted to human gene symbols, whatever the organism studied; row order is not kept.

Genes (10): CXCL10, IL10, IL15, IL13, IL4, IL7, CCL5, CX3CL1, IL6, IL17F
Column: fimmu-12-660506.nxml--Analyte
Caption: production, but IL-33 levels increased by 2.2-fold, all of which were statistically significant ( **Table 4**)  Cytokine levels in supernatants from KD PBMCs stimulated with IL-2 and CandidaPre-IVIGIL-1βIL-4IL-6IL-7IL-10IL-12p70IL-13IL-15IL-17FIL-33IFN-αIFN-γGM-CSFGranzyme BPDGF-AB/BBCCL5CXCL10CX3CL1

Paper: PMC8170153
